Paper: PMC8336101 (part 3 of 3)
Gene lists read by software from the paper's tables and supplementary files (Rummagene). Names were converted to human gene symbols, whatever the organism studied; row order is not kept.

Column: 13045_2021_1131_MOESM6_ESM.xlsx-PANC-1_specific_enhancer_NDRs-TF_ID
Genes (291): TEAD1, MAFG, TCF3, TFAP2B, GATA5, POU6F2, PURA, GFI1B, MAFF, GLIS1, HOXA13, PROP1, ZNF740, ZNF784, GLI2, ARID3A, NKX6-2, SP8, CPEB1, MGA, GMEB2, POU5F1, UNCX, FOXQ1, FOXO4, FOXA2, ZIC1, KLF4, MYOG, ARX, ARNT2, DLX4, MAZ, SP2, POU2F1, SPI1, CUX1, ATF4, HIC2, MYF6, NFATC3, CEBPB, DRGX, ZIC3, ZNF354C, NR2F6, EGR4, KLF1, IRF8, POU6F1, GLI1, LHX3, FUBP1, RXRB, ZNF683, NKX6-1, ID4, E2F4, FOXJ2, SOX15, HOXA9, SP4, CDX1, FOXP3, PKNOX2, HSF4, SNAI2, POU4F1, POU2F2, FOXD3, BHLHE40, ALX1, ZIC4, KLF3, ZNF263, FOXJ3, HOXC12, PPARG, RARA, E2F1, HNF1A, RUNX2, SOX14, SOX2, MESP1, KLF13, ISX, IRF4, FOXP1, IRF9, PAX3, BARX1, EGR2, VAX1, HOXC10, SOX18, SOX10, KLF15, HOXB5, TCF7, ELK1, HOXC6, MZF1, RHOXF1, DNMT1, DMRT2, MAFA, NFATC2, PLAG1, RARG, NFYA, PRRX1, LEF1, JUNB, ARHGEF15, JUND, TBX4, USF2, ALX4, CTCFL, RUNX3, HEY2, ZNF350, IRF1, PKNOX1, JDP2, TFAP4, ZNF232, ZNF219, DLX5, HOXC11, FOXB1, FOXF1, TWIST1, ELK4, ZIC2, SP1, DLX3, DLX6, FOXC2, NR0B1, NEUROD1, GLI3, PDX1, MNT, KLF14, MEOX1, RREB1, DUXA, HOXC13, MAFK, FOXF2, TP63, VDR, PHOX2A, BATF, RARB, SOX8, HES1, HOXD9, HES5, ZNF524, NFATC1, MLXIPL, SP3, GSX2, ESRRB, TFAP2D, CTCF, HLF, RORA, HMGA1, BCL6B, ETS2, FOSL1, HIF1A, FOS, ZBTB18, SCRT2, FOXA1, ZBTB7A, KLF6, NR3C2, TLX2, CDX2, MEF2C, FOXO3, TBX5, NFE2, PBX1, ONECUT1, FOXO1, ESRRG, NFAT5, CUX2, TAL1, FOSB, HEY1, SPIB, DUX4, PRDM1, NHLH1, DMRT3, ONECUT2, EVX1, NKX3-1, TBX1, E2F6, VAX2, FOSL2, TEF, ZHX1, ELF1, SCRT1, SNAI1, FOXA3, TBX15, SRY, KLF16, ZFX, NFE2L1, BPTF, FOXM1, EBF1, HINFP, WT1, E2F3, PLAGL1, HNF1B, THRA, SOX9, SOX21, ZNF333, ZFHX3, EGR1, ESR1, MAX, ETV6, SOX13, FLI1, MNX1, MECP2, MYOD1, CREB3L1, KLF8, RXRA, HOXB3, HSF1, ZEB1, TCF4, NFE2L2, UBP1, DBP, TEAD4, ONECUT3, NFIL3, PAX7, PTF1A, TEAD3, TCF7L1, TFAP2A, MBD2, FIGLA, HOXA7, GLIS2, NRF1, ZNF410, HOXD12, PBX2, STAT3, POU3F2, HMX1, GSX1, GLIS3, HES7, ZNF148, HOXA2, KLF5, TCF12, HOXB2, MEF2A, PHOX2B, HSF2, EPAS1, POU3F1, MEOX2, FOXC1, JUN, BACH2, ZBTB7B, FOXD2

Column: 13045_2021_1131_MOESM6_ESM.xlsx-PANC-1_specific_promoter_NDRs-TF_ID
Genes (441): SP2, DLX5, NHLH1, E2F7, RREB1, MAFK, ZNF219, TBP, RUNX3, AIRE, KLF13, SP1, EMX1, TBX15, ARID3A, RXRG, MECP2, THAP1, GLIS3, GFI1, UNCX, NFYB, TP73, KLF1, E2F6, TLX2, PAX2, NR3C1, TEAD4, ONECUT2, TCF12, MEF2A, ZIC1, ENO1, HOXB2, RXRB, HNF4G, BACH1, ZBTB18, ETS2, SOX10, BHLHE23, DLX4, ALX1, EMX2, PHOX2A, VSX1, BHLHE41, TFEC, PLAGL1, MAFA, ELK4, FOXA2, NKX3-1, GFI1B, PROP1, CSTA, HES5, MYRF, SPIB, PAX8, NFATC4, HOXB3, SNAI2, FOXD2, FOXF2, NOBOX, ETV5, MAZ, GLIS2, RAX, PITX2, TEF, PLAC8, FOS, POU6F1, PAX4, PLAG1, AR, NR5A2, POU5F1, ESR2, CDX2, PAX5, TFAP2C, LHX2, NR1H2, CEBPZ, HMX1, ONECUT1, IRF4, ZNF263, SOX9, ETS1, OLIG1, TFAP2A, FOXO3, TAL1, HNF1A, NR1D1, PRRX2, NR6A1, ATF5, NRF1, E2F4, PRRX1, VAX2, HOXD13, NFE2L1, NFIB, FOXA3, TCF7, HOXC12, SOX18, PBX3, SOX5, TWIST1, NR4A1, HOXC6, ZFHX2, MEF2C, NR1I3, HIC2, TBX1, FOXQ1, BHLHE22, TCF4, ETV7, PBX2, VAX1, FEV, MECOM, ELF4, HOXA5, HEY1, JUNB, TCF7L2, FOXG1, RARG, CREB3, IRF3, OVOL1, TFAP2D, SHOX2, NKX6-1, ZNF143, HMX3, ETV4, SMAD1, ZNF350, TBX19, EBF1, SP8, THRB, RORC, ATF3, ELF5, NFE2L2, SPIC, DLX6, NFIX, IRF2, EVX1, HOXD4, NR4A2, YBX1, SMAD2, PPARG, MXI1, GATA6, SMARCC2, FUBP1, TEAD1, ESRRG, GATA2, LHX3, CLOCK, ZBTB49, BCL11A, PKNOX1, TFCP2, MAX, HOXD10, GSX2, MYOD1, IRF9, ETV6, PRDM1, SOX4, EPAS1, WT1, STAT5A, VDR, YY1, IRF1, ALX4, NR2F6, NR1H4, HOXA13, MSX2, NOTO, IRF7, FOXJ3, BATF, SP3, NR2C1, STAT6, PHOX2B, OLIG3, HOXD12, MEOX2, PBX1, SCRT2, TGIF2, HLF, FOSL2, MZF1, SMAD3, POU3F1, ATF6, ISL1, TFAP2B, ESRRA, MYC, GBX2, RARB, GBX1, HOXB13, BCL6B, BHLHA15, SPI1, ZFX, MSX1, ESX1, LBX2, FOXC1, RELA, NR2F2, MLXIPL, RORA, ZBTB7B, STAT1, GLIS1, BPTF, CEBPB, CTCFL, FOXA1, NR0B1, RXRA, CREB3L1, ARNT2, PURA, FOXB1, MYF6, MBD2, POU4F2, GATA1, JUN, NR2E3, PRDM4, ZEB1, TGIF2LX, DLX3, GSX1, ZNF148, HOXB1, MYOG, TGIF1, CEBPA, MEOX1, OLIG2, BARX2, TFAP4, EGR4, RUNX2, HOXB8, TFE3, NR2C2, DNMT1, E2F3, ZIC4, NFE2, FOXF1, BACH2, FOXO4, POU4F3, CPEB1, RARA, VENTX, MAFG, MNX1, FOXJ2, KLF16, SOX14, KLF14, NEUROD1, KLF15, HOXB7, TBX5, STAT5B, FIGLA, ZBTB4, NFATC2, HES7, ARHGEF15, GCM2, FOXM1, MYCN, E2F1, TBX4, NFYA, RAX2, MGA, TLX1, ELF3, SPDEF, GLI3, TP63, SCRT1, LHX6, FOXP1, SRY, SNAI1, ZFHX3, STAT2, ZIC3, LHX9, HMGA1, EHF, RFX5, KLF6, SOX15, EN2, EGR1, DLX2, TCF3, KLF3, LBX1, NEUROD2, BARX1, FOSB, HEY2, DLX1, ZNF410, BHLHE40, GABPA, ZNF740, JUND, TBX2, TFEB, CDC5L, NRL, HSF1, SOX13, ISX, HNF1B, ELK3, LMX1A, TP53, ELF2, CEBPG, LEF1, MNT, LMX1B, HOXB5, HOXD8, ZIC2, FLI1, NFKB2, IKZF1, PAX7, ESRRB, RUNX1, USF1, ALX3, KDM2B, ESR1, NR1I2, CTCF, SHOX, GLI1, HOXA2, HESX1, ONECUT3, USF2, HOXA10, TBX20, KLF5, NEUROG2, VSX2, FOSL1, MAFF, EN1, FOXP2, OTX2, FOXD3, ELK1, EVX2, PKNOX2, ZNF683, MEF2D, ZBTB7A, GCM1, EGR2, ELF1, SP4, NKX6-2, NR2F1, INSM1, GATA4, FOXO1, JDP2, DUX4, NFIA, HOXC13, FOXD1, MIXL1, BRCA1, SOX17, FOXC2, BCL6, PDX1, MEIS1, KLF8, FOXP3, NR4A3, BSX, HES1, TEAD3, KLF4, PPARA, TBXT, ID4, FOXI1, SMARCC1, GATA3, NR3C2, SOX2, IRF5, POU4F1, MYB
